Source: Rummagene, which extracts columns of genes from supplementary tables. Genes are given as human symbols even where the study used another organism, and not in the table's order.

Genes (19): POLH, RAD51D, PALB2, NEIL1, BRCA1, POLK, MRE11, AOX1, ATM, MSH2, NBN, TP53, PMS2, HOXB13, MLH1, MSH5, MSH6, BRCA2, XRCC2
Column: 41391_2026_1140_MOESM3_ESM.xlsx-sTable_1-Supplementary_Table_1_Candidate_monogenic_genes_associated_with_aggressive_PCa

Genes (23): ATM, POLH, MSH5, BRCA1, YES1, POLK, HOXB13, NEIL1, TEAD1, CHEK2, AOX1, ASAH1, TP53, MRE11, XRCC2, MLH1, MSH2, PALB2, RAD51D, NBN, PMS2, MSH6, BRCA2
Column: 41391_2026_1140_MOESM3_ESM.xlsx-sTable_3-Unnamed_1; 41391_2026_1140_MOESM3_ESM.xlsx-sTable_4-Unnamed_1; 41391_2026_1140_MOESM3_ESM.xlsx-sTable_5-Unnamed_1

Paper: PMC13719521
